Paper: PMC7684720
Gene lists read by software from the paper's tables and supplementary files (Rummagene). Names were converted to human gene symbols, whatever the organism studied; row order is not kept.

Column: 41065_2020_157_MOESM1_ESM.doc-0-ABHD12
Caption: protocol, and DNA integrity was detected by agar gel electrophoresis. The target regions of **1**  Additional file 1: Table S1. Gene list in the panel performed by target sequencing of the exons and mutations associated with deafness in mitochondrial DNA. Table S2. The sequences of polymerase chain reaction (PCR) primers and PCR product sizes
Genes (19): BSND, BCS1L, ALMS1, CDH23, ATP6V1B1, CHSY1, CEACAM16, CCDC50, CISD2, BTD, CHD7, ANKH, CIB2, ACTG1, CLDN14, CABP2, CACNA1D, AIFM1, CLRN1

Column: 41065_2020_157_MOESM1_ESM.doc-0-COCH
Genes (19): COL2A1, ESPN, COL4A6, EDN3, DSPP, COL4A4, DIABLO, COL9A2, COL9A1, COL4A5, COL11A1, WHRN, GSDME, PJVK, COL4A3, ESRRB, COL9A3, DIAPH1, EDNRB

Column: 41065_2020_157_MOESM1_ESM.doc-0-EYA1
Genes (19): FGF3, HARS1, GIPC3, ADGRV1, GJB3, GPSM2, HSD17B4, GJB2, GALNS, FOXI1, GATA3, HARS2, EYA4, GRHL2, GRXCR1, HOXB1, ILDR1, GAA, GJB6

Column: 41065_2020_157_MOESM1_ESM.doc-0-KARS
Genes (19): LOXHD1, MET, LRTOMT, LHFPL5, MANBA, KCNQ1, MITF, MYH14, KCNQ4, MYO15A, MYO7A, MYH9, MYO3A, LRP2, MARVELD2, MYO6, MSRB3, KCNJ10, KCNE1

Column: 41065_2020_157_MOESM1_ESM.doc-0-NDP
Genes (19): OTOG, PCDH15, PHYH, PDZD7, POLR1C, OTOGL, OTOF, NF2, POLR1D, OTOA, PRPS1, RDX, NLRP3, OPA1, POU3F4, POU4F3, PTPRQ, PNPT1, PAX3

Column: 41065_2020_157_MOESM1_ESM.doc-0-RMND1
Genes (19): RPS6KA3, SLC17A8, SLC26A5, SERPINB6, SIX1, SIX5, SOX10, SLC33A1, SMAD4, SMPX, SLC19A2, STRC, SLC26A4, SEMA3E, SALL4, SLC52A3, SNAI2, SLC29A3, SLC52A2

Column: 41065_2020_157_MOESM1_ESM.doc-0-SUCLA2
Genes (18): TIMM8A, USH1G, SUCLG1, TFAP2A, USH1C, TMIE, TRIOBP, TCOF1, TYR, TBC1D24, TECTA, TMC1, TMPRSS3, TSPEAR, TPRN, WFS1, TJP2, USH2A
